Paper: PMC12766366
Source: Rummagene, which extracts columns of genes from supplementary tables. Genes are given as human symbols even where the study used another organism, and not in the table's order.

Column: AJH-101-228-s001.docx-0-DBA; AJH-101-228-s001.docx-2-Subtype; AJH-101-228-s001.docx-3-DBA
Genes (5): RPL11, RPL35A, RPS26, RPS17, RPS19

Column: AJH-101-228-s001.docx-2-Gene; AJH-101-228-s001.docx-3-GENE
Genes (6): RPS19, RPS26, RPS17, RPL5, RPL11, RPL35A

Column: AJH-101-228-s001.docx-4-Signature_name
Genes (53): SIN3A, UBE2A, KANSL1, KDM3B, ZNF699, FAM50A, DYRK1A, KMT2D, KDM2B, ZNF711, CHD2, PHIP, YY1, SRSF1, PRR12, EP300, ATRX, KDM5C, DNMT3A, SLC32A1, TET3, KAT6A, SETD2, SMARCA4, SMARCA2, ARID2, SOX11, POGZ, USP7, CTCF, MEF2C, NSD2, KMT5B, CHD4, TBX1, PQBP1, PHF6, SETD5, CDK13, KMT2B, DDB1, CHD8, KMT2A, CREBBP, TCF4, SRCAP, SMS, MSL2, BRWD3, HNRNPU, SETD1B, ZC4H2, H1-4

Column: AJH-101-228-s001.docx-4-Gene_or_region
Genes (68): KDM2B, SETD1B, FAM50A, KDM6A, PHF6, SMC1A, KMT5B, EP300, KDM3B, ADNP, PHIP, ATRX, TRIP12, KMT2D, CHD8, KMT2A, CHD4, CHD7, UBE2A, TCF4, CHD2, SMARCA4, ARID2, YY1, POGZ, ZNF711, SMARCB1, DNMT3A, ARID1B, KAT6B, KDM5C, NSD2, ANKRD11, SRSF1, SLC32A1, SOX11, SMARCA2, SETD2, ZC4H2, HNRNPU, ZNF699, SIN3A, BCL11B, MEF2C, KAT6A, ZEB2, MSL2, SMS, DYRK1A, H1-4, ARID1A, RAD21, PQBP1, BRWD3, SETD5, PRR12, CTCF, CREBBP, KANSL1, NIPBL, SMC3, DDB1, NSD1, USP7, TET3, KMT2B, SRCAP, EHMT1

Column: AJH-101-228-s001.docx-4-Disorder_abbreviation_s
Genes (56): SMARCA4, SMC1A, ATRX, SETD2, UBE2A, CHD2, DNMT3A, MEF2C, SRSF1, ZNF699, ZC4H2, KMT5B, FAM50A, ADNP, TET3, EHMT1, CHD8, KDM5C, ZNF711, YY1, DDB1, SETD5, CTCF, DYRK1A, NIPBL, SMC3, TBX1, KMT2B, POGZ, SRCAP, RAD21, SETD1B, PQBP1, SOX11, PHF6, KDM6A, TCF4, KMT2A, SMS, HNRNPU, NSD1, KMT2D, SMARCA2, PHIP, KAT6A, CREBBP, KANSL1, KDM3B, SIN3A, BRWD3, CDK13, H1-4, ARID2, EP300, CHD4, USP7
